Source: Rummagene, which extracts columns of genes from supplementary tables. Genes are given as human symbols even where the study used another organism, and not in the table's order.

Genes (10): C3, C7, DIO3, C2, C4A, DIO2, C6, MAB21L3, C5, ACKR2
Column: NIHMS1741504-supplement-Supplementary_Figures___Tables.xlsx-TABLE_S1_SYNOPTIC_SUMMARY-ID; NIHMS1741504-supplement-Supplementary_Figures___Tables.xlsx-TABLE_S11_SYNOPTIC_EAR_CMPD-ID; NIHMS1741504-supplement-Supplementary_Figures___Tables.xlsx-TABLE_S12_SYNOPTIC_EAR_ENDPT-ID; NIHMS1741504-supplement-Supplementary_Figures___Tables.xlsx-TABLE_S14_SYNOPTIC_TQBENCHMARK-ID; nihms-1741504.nxml--ID
Caption: 9 inorganic/field (37 analytes) methods and 11 microbial (13 analytes; temporal assessment only) methods (**Table S2**)

Paper: PMC8504685
